Paper: PMC11984685
Source: Rummagene, which extracts columns of genes from supplementary tables. Genes are given as human symbols even where the study used another organism, and not in the table's order.

Column: ACEL-24-e14443-s001.docx-1-Supplementary_Table_S2_Primers_used_in_RT-qPCR
Genes (23): CCL22 GAPDH VIM CNNM1 GALNT14 SIRT2 MMP17 COL1A1 GPRIN1 VASH1 ADAMTS15 UNC5D NYX POU3F1 KCNA1 PSD4 MMP24 PCDH1 ACTA2 CAMTA1 PCDH17 BCL11B GALNT6
